Paper: PMC10832170
Gene lists read by software from the paper's tables and supplementary files (Rummagene). Names were converted to human gene symbols, whatever the organism studied; row order is not kept.

Column: 13578_2024_Article_1201.nxml-Table_2-Macrophage-derived_factors_receptors
Genes (9): CSF1R CCR2 CXCR6 IL6R OSM CXCL3 CXCR4 CXCR2 PTGIR

Column: 13578_2024_Article_1201.nxml-Table_2-Fibroblast-derived_factors_receptors
Genes (9): IL6 CXCL12 CXCR2 OSMR CCL2 CXCL16 CXCL14 CSF1 C3
